Paper: PMC10311740
Source: Rummagene, which extracts columns of genes from supplementary tables. Genes are given as human symbols even where the study used another organism, and not in the table's order.

Column: 12885_2023_11100_MOESM1_ESM.xlsx-Supplementary_Table_1_3-Supplementary_Table_1_Intersect_of_multiplex_panel_protein_markers_between_the_Swedish_and_the_UK_cohort
Caption: 422 OLINK markers investigated in the serum of UBC patients by Bryan et al. [**1**]  Additional file 1: Supplementary Table 1. Intersect of multiplex panel protein markers between the Swedish and the UK cohort
Genes (55): TNFSF14, IL18, CXCL9, DCN, IL5, CCL3, CXCL10, TNFRSF21, CASP8, CD40, IL6, CXCL5, TNFRSF12A, CRTAM, CCL19, TNFRSF9, MMP12, CCL7, VEGFA, HGF, ICOSLG, GZMA, KDR, CXCL1, CD244, MMP7, CXCL8, CX3CL1, TEK, CCL4, CD4, CCL17, GZMB, IL7, GZMH, CCL20, TNFSF10, PDCD1LG2, CD40LG, ADA, CD27, CXCL13, CD274, CCL23, TNF, FASLG, CD5, IL10, EGF, TNFRSF4, CD70, CCL2, CXCL11, TNFSF12, CSF1

Column: 12885_2023_11100_MOESM2_ESM.xlsx-2A-Supplementary_Table_2_Univariate_Cox_regression_of_the_VIMP_proteins_in_the_Swedish_cohort
Caption: plasma, UK cohort = serum, the machine learning model presented an error rate of 3**2**  Additional file 2: Supplementary Table 2. Univariate and multivariate Cox regression analyses of the VIMP proteins in the Swedish cohort and MMP12 in the UK cohort
Genes (6): ADA, DCN, TNFRSF12A, MMP7, CXCL13, MMP12
